Paper: PMC5877536
Source: Rummagene, which extracts columns of genes from supplementary tables. Genes are given as human symbols even where the study used another organism, and not in the table's order.

Column: ijms-19-00675.nxml--Gene_Symbol
Caption: and LTCONS_00044996. The top 10 regulated mRNAs and their co-expressed lncRNAs were listed in **Table 2**  The list of top 10 regulatory genes and their co-expressed lncRNA. The correlation (COR) represented Pearson-correlationCTGFFGF2NTN4LTCONS_00044996FGFR2IGFBP7PCSK6Hist1h2akHist1h3fCALD1hist1h3g
Genes (7): CALD1, CCN2, FGF2, FGFR2, IGFBP7, NTN4, PCSK6
